Paper: PMC7014372
Gene lists read by software from the paper's tables and supplementary files (Rummagene). Names were converted to human gene symbols, whatever the organism studied; row order is not kept.

Column: ijms-21-00651.nxml--Cytokine
Caption: many were totally degraded by one of them or by both (Figure 2 and **Table 1**)  Summary of the results from the cleavage analysis of cytokines and chemokines by hNE and hPR-3 and the mix of the three neutrophil proteases hNE, hPR-3 and hCG. The analysis is based on the SDS-PAGE analysis in Figure 1 and Figure 2. (-) no cleavage activity was observed. (+) showed minor activity, (++) and (+++) partial cleavage. (++++) complete or almost complete cleaved by the enzyme. For more easy identification brackets, ¨ ¨, are inserted for the cytokines and chemokines that appear to be relatively resistant to cleavage. The results for the human mast cell chymase (HC) and human cathepsin G (hCG) are all from a previous publication [10]IL-4IL-5IL-10TSLPIL-13SCFIL-3GM-CSFIL-9G-CSFIL-2IFN-γIL-15IL-12IL-20IL-1βTNF-αIL-6IL-11LIFIL-7IL-21IL-24IL-31IL-19IL-17AIL-17FIL-22sCD40LBAFFVEGF-ABMP-7PDGF-APDGF-BIL-33CTGFFGF-1FGF-2flt3LIL-18EGFIL-8IP-10MCP-1MCP-2MCP-3RANTESSDF-1αSDF-1βMIP-1α
Genes (30): CCL2, CCL5, CCL7, CCL8, CCN2, CXCL10, EGF, FGF1, FGF2, IL10, IL11, IL13, IL15, IL17A, IL17F, IL18, IL2, IL22, IL3, IL31, IL4, IL5, IL6, IL7, IL9, KITLG, LIF, PDGFA, TNFSF13B, TSLP
